Gene lists read by software from the paper's tables and supplementary files (Rummagene). Names were converted to human gene symbols, whatever the organism studied; row order is not kept.

Genes (5): CD36, DGAT2, FAS, GAPDH, LDLR
Column: nutrients-14-01277.nxml--Target_Genes
Caption: sequences of the genes were designed according to the sequence information from GenBank database (**Table 1**)  Primer sequences and the length of the target genesGAPDHReverseCD36ACC1FASLDLRDGAT2

Paper: PMC8953714
